Gene lists read by software from the paper's tables and supplementary files (Rummagene). Names were converted to human gene symbols, whatever the organism studied; row order is not kept.

Genes (2115): A1BG, A1CF, A2ML1, A4GALT, AACS, AAK1, AANAT, AARS1, AASS, ABAT, ABCA1, ABCA8, ABCB8, ABCC2, ABCC4, ABCC6, ABCD4, ABCG4, ABHD12, ABHD13, ABHD6, ABHD8, ABI3BP, ABL1, ABLIM1, ABTB3, ACADVL, ACBD3, ACD, ACE2, ACHE, ACLY, ACRBP, ACSL1, ACSL3, ACSM2B, ACSM4, ACSS2, ACTL6B, ACTL7A, ACTN1, ADAD2, ADAMTS1, ADAMTS13, ADAMTS2, ADAMTS7, ADAMTSL1, ADAMTSL4, ADARB1, ADD3, ADK, ADPRS, ADRA2B, AFG2B, AFMID, AFTPH, AGL, AGXT, AHCTF1, AHNAK, AIF1, AIRE, AK7, AKAP11, AKAP12, AKR1A1, ALDH3B1, ALG2, ALKBH8, ALOX15, ALOXE3, ALPL, AMBN, AMFR, AMMECR1L, AMPD2, AMPD3, ANK1, ANK2, ANK3, ANKHD1, ANKLE1, ANKLE2, ANKMY2, ANKRD12, ANKRD13D, ANKRD28, ANKRD30A, ANKRD44, ANKRD45, ANKRD55, ANKS1B, ANKS3, ANO7, ANO9, ANP32E, ANTKMT, ANXA10, ANXA11, ANXA2, ANXA6, AP2A2, AP3D1, AP4M1, APBA2, APBB1, APCDD1L, APOBEC3D, APOBEC3G, APOL2, APOL3, APOLD1, APTX, AQR, AR, ARAP3, ARFGAP1, ARFGEF1, ARHGAP10, ARHGAP12, ARHGAP21, ARHGAP28, ARHGAP30, ARHGAP6, ARHGEF11, ARHGEF12, ARHGEF15, ARHGEF18, ARHGEF2, ARHGEF4, ARHGEF7, ARID1A, ARID2, ARID3A, ARID4B, ARMC3, ARMCX4, ARRDC1, ARSB, ARSF, ARSH, ARSK, ART5, ARVCF, ASAP3, ASB2, ASCC3, ASPH, ASPM, ASPSCR1, ASTL, ASXL2, ATF4, ATM, ATMIN, ATOH1, ATP10B, ATP10D, ATP11A, ATP1A4, ATP1B1, ATP2A3, ATP2B3, ATP4B, ATP5MC2, ATP7B, ATR, ATXN10, ATXN2, ATXN7, AVEN, AVPI1, AXIN1, AZIN1, AZU1, B3GAT1, B3GAT3, B4GALT2, B4GALT6, B4GALT7, BABAM2, BACE2, BAG3, BAIAP3, BAMBI, BARD1, BAZ1A, BBS9, BCAT2, BCLAF1, BCOR, BCORL1, BCR, BDH1, BEND2, BEND6, BEX5, BFSP1, BIK, BIN1, BIRC6, BMP1, BMPER, BRCA1, BRCA2, BRD1, BRD10, BRD4, BRD8, BRF1, BRMS1L, BRPF3, BTBD2, BTBD7, BTLA, BTN2A2, BTN3A3, C1QTNF1, C1QTNF2, C1RL, C1S, C2CD2L, C2CD4A, C3, C4BPB, CA2, CA6, CACHD1, CACNA1A, CACNA1B, CACNA1C, CACNA2D4, CACNG3, CACNG5, CADPS, CAND1, CAPN13, CAPRIN1, CAPRIN2, CARD6, CARTPT, CASC3, CASP14, CASP3, CATSPER1, CATSPERB, CBFA2T3, CBL, CBS, CCDC102B, CCDC116, CCDC146, CCDC158, CCDC17, CCDC18, CCDC33, CCDC34, CCDC61, CCDC62, CCDC69, CCDC81, CCDC85B, CCDC87, CCDC90B, CCDC92, CCN4, CCNB3, CCNP, CCR3, CCRL2, CCS, CD14, CD1C, CD1E, CD207, CD209, CD244, CD274, CD276, CD300LB, CD34, CD7, CD74, CD93, CD96, CD99, CDAN1, CDC14A, CDC25B, CDC42EP1, CDC73, CDCA7L, CDCP1, CDH1, CDH15, CDH26, CDH3, CDH7, CDH9, CDK10, CDK5, CDK5RAP1, CDK5RAP2, CDKL5, CDR2, CDT1, CEACAM18, CELA2B, CELSR3, CENPE, CENPF, CENPH, CENPI, CENPM, CENPO, CEP120, CEP192, CERCAM, CFDP1, CFH, CHAT, CHD4, CHD8, CHDH, CHFR, CHI3L1, CHI3L2, CHID1, CHM, CHMP4C, CHN2, CHRDL2, CHRM4, CHRNB3, CHRND, CHST12, CIAO2A, CIB3, CIMAP1B, CIMAP1C, CIP2A, CISH, CIT, CKAP5, CLASP1, CLC, CLCN1, CLCN5, CLDN16, CLEC10A, CLEC11A, CLEC4C, CLIC5, CLINT1, CLIP1, CLIP2, CLK3, CLMN, CLPB, CLPP, CLPTM1L, CLU, CMBL, CMKLR1, CMTM4, CMTM7, CNKSR3, CNOT1, CNOT4, CNR1, CNTN5, CNTNAP2, COASY, COG1, COG5, COL14A1, COL22A1, COL27A1, COL28A1, COL4A5, COL4A6, COL5A3, COL6A2, COL7A1, COLEC11, COMT, COPS7A, COQ10B, CORO2A, CPAMD8, CPAP, CPNE5, CPT1A, CPVL, CR1, CRACD, CRAT, CRB1, CREB3L4, CRISPLD2, CRP, CRTC1, CRYBA4, CRYBG3, CRYM, CRYZ, CSE1L, CSF1, CSF1R, CSF2RA, CSMD2, CSNK1G1, CST1, CST7, CTAGE1, CTDP1, CTR9, CTRB2, CTSE, CTTN, CTTNBP2, CWC22, CYC1, CYFIP1, CYP20A1, CYP24A1, CYP27A1, CYP2C19, CYP2J2, CYP2S1, CYP4B1, CYP4X1, DAB2IP, DAG1, DAGLB, DAPK1, DBF4B, DBNDD1, DBR1, DCAF8L1, DCDC1, DCLK3, DCPS, DCTN3, DCX, DDB1, DDO, DDX42, DDX60L, DEDD2, DEFB119, DEFB132, DENND11, DENND1C, DENND2B, DENND4B, DENND4C, DEPDC1, DEPDC1B, DEPDC5, DFFA, DGCR6, DGKB, DGKQ, DHCR7, DHFR, DHH, DHRS12, DHRS2, DHRS3, DHRS9, DHRSX, DHTKD1, DHX30, DHX34, DHX37, DHX40, DIAPH2, DIAPH3, DICER1, DIDO1, DIP2A, DIP2B, DIP2C, DISC1, DISP2, DLGAP2, DLK2, DLX4, DLX5, DMBT1, DMD, DMRT2, DMRTA2, DNAH10, DNAH14, DNAI4, DNAI7, DNAJB12, DNAJB5, DNAJC3, DNAJC6, DNMT3B, DNPEP, DNTTIP2, DOCK6, DOHH, DONSON, DOP1B, DPF3, DPP6, DPP7, DPP9, DPPA4, DPYD, DRC11, DSC2, DSC3, DSE, DSG3, DST, DTNA, DTX2, DUOX1, DUSP22, DUSP5, DUSP8, DUT, DYSF, E2F1, E2F2, EARS2, EBP, ECM1, ECT2L, EDEM2, EEFSEC, EFEMP1, EFR3A, EGLN1, EHD1, EHD2, EHMT1, EHMT2, EIF2AK4, EIF5, EIF6, ELAPOR1, ELFN1, ELMOD3, ELOVL6, EML5, EMX1, ENOX2, ENPP1, ENSA, ENTR1, EPB41L1, EPC2, EPCAM, EPHA10, EPHA3, EPHA6, EPHA7, EPHX2, EPM2A, EPN2, EPN3, EPS15L1, EPS8L1, ERBB2, ERBB4, ERC1, ERCC3, ERI1, ERICH1, ERRFI1, ESPNL, ESR1, ESRRG, ESS2, ETNK1, ETV3L, ETV5, ETV6, EVL, EXD1, EXO1, EXOSC10, EXPH5, EXT1, EXTL1, EYA2, F10, F13A1, F2, F2RL1, F2RL3, F7, F8, F9, FAAH2, FABP6, FAF1, FAM110B, FAM114A2, FAM124A, FAM163A, FAM168B, FAM171A1, FAM20C, FAM47A, FANCB, FANCG, FANCM, FARP1, FAS, FASN, FAT2, FAT4, FBLN1, FBN2, FBXL20, FBXL4, FBXO11, FBXO27, FBXO3, FBXO33, FBXO38, FBXW12, FBXW5, FCF1, FCN1, FCRL2, FDX1, FECH, FGA, FGD2, FGF12, FGF2, FHL2, FHOD3, FIBIN, FLAD1, FLT3, FLT4, FLYWCH2, FN1, FNDC3A, FNDC7, FOS, FOXA1, FOXA2, FOXC1, FOXE3, FOXI1, FOXN3, FOXO6, FOXP1, FOXP4, FOXQ1, FOXRED1, FOXRED2, FPGS, FREM2, FRK, FRMD5, FRMD6, FRMPD2, FRYL, FSD1, FSD2, FSHB, FSTL1, FSTL4, FUT2, FUT6, FXN, FXR1, FXYD5, FYCO1, FZD7, G3BP2, G6PD, GABBR1, GABRA2, GABRA4, GABRB3, GAK, GALM, GALNTL6, GALR3, GAN, GAR1, GART, GAS2L1, GAS2L3, GATA4, GBF1, GCK, GCNT2, GCSH, GDAP2, GDPD5, GEMIN6, GFM2, GFRAL, GGA1, GGCT, GHSR, GIMAP4, GIMAP6, GJB1, GJC1, GJD3, GLB1, GLDC, GLI2, GLIS3, GLP1R, GLP2R, GLRA2, GLT8D1, GLTPD2, GLYAT, GM2A, GMEB2, GMIP, GNA14, GNAL, GNB1, GNB1L, GNL1, GNLY, GNPAT, GOLGA5, GOLM1, GORASP1, GPHN, GPM6A, GPNMB, GPR157, GPR162, GPR174, GPR20, GPSM1, GRAMD1C, GRB7, GREB1, GRIA2, GRID2, GRIK2, GRIN2A, GRIN2D, GRK7, GRM4, GRM7, GRM8, GRN, GRWD1, GTF2H3, GTF3C1, GTF3C2, GTF3C5, GTPBP6, GUCA1C, H1-2, H1-3, H1-5, H3-3B, H4C16, H4C4, H4C6, H4C7, HACL2, HADHB, HAGH, HAO2, HAS1, HAS3, HBG2, HCRTR2, HDAC11, HDAC2, HDAC5, HDAC8, HDAC9, HEBP2, HECTD2, HEPH, HERPUD1, HFM1, HGFAC, HHIP, HIF3A, HIRA, HK2, HMBS, HMGA1, HMGA2, HMGCLL1, HMGXB4, HMOX1, HNF4A, HNRNPA0, HOPX, HPCAL1, HPS5, HPS6, HPSE, HPSE2, HRCT1, HRG, HS3ST2, HS3ST4, HSH2D, HTR3A, HTR7, HTT, HUWE1, HYAL3, HYAL4, HYDIN, IDO2, IER5, IFFO1, IFIT5, IFRD2, IFT54, IFT81, IGF1, IGF2R, IGSF1, IGSF10, IGSF3, IL12RB1, IL15, IL1R2, IL20RA, IL20RB, IL22RA1, IL22RA2, IL3, IL32, IL6R, IL7, ILDR2, ILF3, IMPDH1, ING3, INO80, INPP5E, INSIG1, INSM1, INTS1, INTS10, IP6K2, IP6K3, IPO5, IQGAP1, IQSEC3, IRAK1BP1, IRAK2, IRAK3, IREB2, IRGC, IRS2, IRX2, ISG20L2, ITGA2B, ITGA5, ITGA6, ITGAL, ITGAV, ITGAX, ITGB5, ITIH1, ITIH5, ITM2A, ITM2B, ITPRIPL1, JAKMIP3, JDP2, JUP, KALRN, KANK1, KANK2, KATNAL2, KBTBD3, KBTBD7, KCMF1, KCNA7, KCNC2, KCNC3, KCND3, KCNG4, KCNH1, KCNH2, KCNH5, KCNH6, KCNJ10, KCNJ15, KCNJ2, KCNK6, KCNN4, KCNQ1, KCNQ4, KCNT1, KCTD1, KDM5A, KDM6B, KHK, KIAA0232, KIAA0319L, KIAA0513, KIDINS220, KIF1A, KIF20B, KIF21B, KIF25, KIF3C, KIF5A, KIFC3, KIR3DL1, KLB, KLC2, KLF1, KLF11, KLF12, KLHDC2, KLHL10, KLHL8, KLK13, KLK14, KLK2, KLKB1, KNDC1, KPNA5, KRCC1, KRT16, KRT20, KRT27, KRT3, KRT71, KRT72, KRT78, KRT83, KRTAP13-4, KRTAP21-1, KRTAP23-1, KRTAP3-2, KRTAP4-4, L3MBTL2, L3MBTL4, LAD1, LAIR2, LAMA1, LAMA3, LAMC2, LAMP2, LARP1, LARP1B, LARP6, LARS2, LATS1, LCE2A, LCE3C, LCMT2, LCN12, LEMD2, LEPR, LFNG, LIFR, LILRA5, LILRB4, LIMK2, LINGO3, LIPG, LIPI, LLGL2, LMBR1L, LMF2, LMNA, LMO1, LMTK1, LMTK2, LNPEP, LONP1, LONRF1, LPA, LPAR4, LPGAT1, LPIN2, LRBA, LRCH1, LRCH2, LRP5, LRRC37B, LRRC4B, LRRFIP2, LRRK1, LRSAM1, LSM11, LSP1, LTA, LTBP3, LTBP4, LTF, LTO1, LYN, LYPLA1, LYRM7, LYSMD4, LYST, LZTS1, MACF1, MADD, MAF, MAFF, MAGEA4, MAGEC1, MAGEE2, MAGI2, MAML3, MAMLD1, MANEA, MAP1A, MAP3K2, MAP3K4, MAP3K5, MAP3K7, MAP4, MAP4K1, MAP7D1, MAPK3, MAPKAP1, MAPKAPK2, MARCO, MARK3, MARVELD3, MASP1, MASP2, MAST2, MATN4, MB, MBD2, MBL2, MBLAC2, MBP, MBTPS1, MCF2L, MCHR1, MCM10, MCM4, MCM8, MDC1, MDM4, MDN1, ME3, MEA1, MEF2A, MEGF8, MEGF9, METRNL, METTL2B, MEX3D, MFN1, MFSD2B, MFSD8, MGAT3, MGAT4C, MGAT5, MIA2, MIB2, MIER1, MINDY1, MINDY2, MINK1, MKNK2, MKRN2, MLH3, MLLT10, MLXIPL, MMAB, MME, MMP15, MMP16, MMP19, MMP20, MMUT, MNX1, MOCS2, MOGAT3, MPEG1, MPST, MPZL1, MRC2, MRGPRD, MRI1, MRPL42, MRPL52, MRPS18B, MS4A14, MSL2, MSL3, MSX2, MT1E, MT1G, MTFR1, MTMR11, MTMR14, MTR, MTRF1L, MTUS1, MTX2, MUC1, MUC13, MUC16, MUC17, MUC6, MUC7, MUS81, MUTYH, MVK, MYBPC2, MYC, MYH9, MYLIP, MYLK, MYO16, MYO1D, MYO1H, MYO5A, MYO7A, MYOM1, MYOM2, MYPN, MYT1, MYT1L, N4BP2, NAALADL2, NAB2, NAF1, NAGS, NAIP, NANOS1, NANP, NARS1, NAT10, NCALD, NCBP1, NCF4, NCKAP1L, NCKAP5, NCKIPSD, NCOA3, NCOA5, NDRG4, NDUFA8, NDUFB1, NDUFS1, NDUFS3, NDUFV3, NEK10, NEK3, NEK7, NELL2, NEXMIF, NF2, NFAT5, NFE2L3, NFKBIZ, NHSL2, NIN, NIPA2, NIPBL, NIT1, NKX2-6, NLGN4X, NLRP13, NLRP7, NME7, NMUR1, NMUR2, NNT, NOL3, NOL9, NOP2, NOTCH2, NPAS1, NPAS3, NPBWR2, NPC2, NPTXR, NPY5R, NR1I2, NR2C1, NRCAM, NRXN2, NRXN3, NSD1, NSFL1C, NSL1, NSMAF, NSUN2, NSUN7, NT5DC4, NTM, NTRK1, NTRK2, NTSR2, NUAK1, NUBPL, NUDCD1, NUDT12, NUDT6, NUMB, NUP133, NUP153, NUP155, NUP205, NUP88, NUP98, NUS1, NWD1, NXF3, OASL, ODAD1, ODF1, OGDH, OGFR, OLA1, OLFML3, ONECUT2, OPA1, OPALIN, OPN3, OPRM1, OR10A3, OR10A7, OR10G4, OR10H2, OR10J5, OR10S1, OR10W1, OR11H4, OR13C2, OR13C9, OR1I1, OR1N1, OR1S2, OR2A12, OR2A14, OR2T11, OR4C11, OR4C6, OR4D10, OR4F6, OR4K17, OR4K2, OR4K5, OR56A4, OR5B12, OR5B3, OR6B3, OR6C1, OR6C3, OR6K2, OR6N1, OR6S1, OR6V1, OR8H2, OR8J1, OR8K1, OR8U1, OR8U3, OSBPL1A, OSBPL3, OSBPL8, OSTC, OTOF, OTP, OVGP1, OXER1, P2RX2, P2RY2, PABPC4L, PACS2, PAG1, PAK3, PAK4, PAK6, PAN2, PANK3, PAPSS2, PARM1, PARN, PARP10, PARP9, PARS2, PAX3, PCBP4, PCDH11X, PCDH18, PCDH20, PCDHB10, PCDHB13, PCDHB2, PCDHB5, PCDHB6, PCGF6, PCLO, PCM1, PCOLCE2, PCSK6, PCSK7, PCTP, PDCD7, PDE10A, PDE2A, PDE3B, PDE4D, PDE4DIP, PDE5A, PDE9A, PDGFA, PDIA3, PDIA4, PDK1, PDK4, PDLIM1, PDPN, PDXDC1, PDZRN4, PECR, PEG10, PEMT, PEX13, PEX16, PFDN6, PFKM, PGBD5, PGC, PGK2, PGLS, PGM2L1, PGR, PHACTR3, PHAX, PHETA1, PHETA2, PHEX, PHF11, PHF20L1, PHF21B, PHLPP1, PHLPP2, PI4K2B, PIF1, PIGV, PIK3CB, PIK3CD, PIKFYVE, PIN4, PIPOX, PITPNM1, PITRM1, PITX2, PIWIL3, PKD2, PKD2L1, PKDREJ, PKN1, PKNOX2, PKP3, PLA2G3, PLA2G4A, PLA2G6, PLAA, PLCD1, PLCD3, PLD1, PLEK, PLEKHA1, PLEKHA5, PLEKHA7, PLEKHA8, PLEKHF1, PLEKHG2, PLEKHG4B, PLEKHG5, PLEKHH2, PLEKHH3, PLEKHN1, PLVAP, PLXNA2, PLXNC1, PM20D1, PML, PMPCA, PNN, PODNL1, POFUT1, POLE, POLR2A, POLR3A, POLR3GL, POU2F1, POU2F3, PPCS, PPFIA3, PPIG, PPIL6, PPL, PPM1A, PPM1B, PPM1D, PPM1G, PPM1K, PPP1R12C, PPP1R1C, PPP2CB, PPP2R3A, PPP2R3B, PPP2R5B, PPT1, PRB3, PRB4, PRCP, PRDM1, PRDM15, PRDM9, PRELP, PREP, PRICKLE3, PRKDC, PRKX, PRMT7, PRPF3, PRPF38B, PRPSAP1, PRR22, PRR23A, PRR3, PRSS36, PRTG, PRTN3, PRUNE2, PSAP, PSD3, PSMB11, PSMC3IP, PSMD10, PSMD3, PSMD5, PSME4, PTCH2, PTGFR, PTK2, PTPDC1, PTPN23, PTPN6, PTPRN2, PTPRR, PTTG1IP, PUS1, PUS7L, PWWP2B, PWWP3B, PYDC2, PYHIN1, QRFP, QRSL1, QSOX2, RAB11B, RAB11FIP4, RAB19, RAB27A, RAB7A, RALGAPA1, RALGDS, RANBP17, RANBP2, RANBP6, RAPGEF1, RAPGEF2, RARA, RARB, RASA1, RASAL2, RASGRP1, RASGRP4, RASSF1, RB1CC1, RBBP8, RBM19, RBM23, RBM28, RBM38, RBM39, RBM47, RBM6, RC3H2, RCBTB1, RCBTB2, RCL1, RDH14, REC8, RECQL5, REEP1, REG1B, REG3G, RELL1, REM2, REPS2, RERE, RESP18, REST, RETNLB, RETREG2, RFNG, RGMB, RGN, RGR, RGS12, RGS2, RGS21, RHOB, RHOBTB1, RHOJ, RIF1, RIN3, RIOK1, RIPOR2, RMND5B, RNASEH2B, RND1, RNF111, RNF112, RNF114, RNF167, RNF17, RNF7, ROBO1, ROBO2, ROCK2, ROR1, RORC, RPAP2, RPE65, RPGRIP1L, RPL13, RPL7A, RPP30, RPS6KA1, RPS6KA2, RPS6KA5, RPS6KA6, RPTN, RRAGB, RRBP1, RREB1, RRP1, RRP1B, RRP9, RSF1, RSL24D1, RSPO4, RSRC1, RTKN, RTN1, RUNX1, RUNX1T1, RWDD2B, RXFP2, RXYLT1, RYR1, RYR2, S100PBP, S1PR3, SACK1D, SACK1F, SACS, SAMD4B, SAMD8, SAMSN1, SARS2, SASH1, SATB2, SAXO6, SBF1, SBK1, SCAP, SCARA3, SCARB2, SCARF1, SCEL, SCFD1, SCMH1, SCML4, SCN2A, SCN2B, SCN4A, SCN7A, SCNN1A, SCNN1G, SCO1, SCRIB, SDCBP2, SDS, SDSL, SEC14L5, SEC23B, SEC24A, SEC24B, SEC31B, SECISBP2L, SELPLG, SEMA4B, SEMA4C, SEMA5B, SEMG1, SERINC2, SERINC3, SERPINA1, SERPINA10, SERPINA6, SERPINB7, SERPINE1, SERTAD1, SETD1B, SETD7, SEZ6L2, SFPQ, SFXN3, SGCD, SGK2, SGSM2, SGSM3, SH2D5, SH3BP2, SH3BP5, SH3BP5L, SH3PXD2B, SH3TC2, SHC4, SHKBP1, SHROOM2, SI, SIAE, SIGLEC10, SIL1, SIM1, SIPA1, SIRPG, SIVA1, SLAMF1, SLAMF7, SLAMF8, SLBP, SLC10A2, SLC10A3, SLC11A2, SLC12A2, SLC12A8, SLC12A9, SLC13A3, SLC15A3, SLC15A4, SLC16A14, SLC16A4, SLC16A5, SLC16A8, SLC17A4, SLC17A7, SLC19A3, SLC1A6, SLC22A1, SLC22A12, SLC22A17, SLC22A6, SLC22A9, SLC24A1, SLC24A4, SLC25A30, SLC25A31, SLC25A35, SLC25A37, SLC25A39, SLC27A3, SLC27A6, SLC29A1, SLC2A8, SLC30A9, SLC35E4, SLC35F2, SLC36A1, SLC36A2, SLC36A3, SLC36A4, SLC38A9, SLC39A14, SLC39A6, SLC3A2, SLC41A3, SLC43A1, SLC44A4, SLC44A5, SLC45A3, SLC49A3, SLC4A4, SLC5A1, SLC5A12, SLC6A15, SLC6A20, SLC7A1, SLC7A11, SLC7A13, SLC7A2, SLC9A4, SLCO4A1, SLFN13, SLMAP, SMARCAD1, SMC1B, SMC2, SMC3, SMOC1, SMTN, SMYD4, SND1, SNED1, SNPH, SNRNP48, SNX13, SNX18, SNX31, SNX33, SOCS3, SOD2, SOHLH2, SORBS3, SORCS1, SORCS3, SOS2, SOX30, SP3, SP6, SPAG16, SPAG17, SPAG6, SPANXN2, SPART, SPAST, SPATS2, SPI1, SPIC, SPRED3, SPRN, SPRR4, SPRY2, SPRY3, SPTBN5, SRA1, SRC, SREBF1, SREBF2, SRFBP1, SRGAP3, SSH1, SSR3, SSTR3, SSU72, ST6GALNAC1, ST6GALNAC2, STAB1, STARD6, STAT1, STAT3, STAT5B, STEAP3, STIL, STK33, STRA6, STS, STX17, STX5, STXBP5L, STYK1, SULF2, SULT1A1, SULT1A2, SULT2B1, SURF4, SV2A, SYNJ1, SYNJ2, SYNPO2L, SYT13, SYTL2, SYTL3, SYVN1, TACC2, TAF4B, TAF5, TAF5L, TAF7, TAFA4, TAOK2, TAPT1, TARDBP, TARS3, TAS2R8, TBC1D1, TBC1D13, TBC1D22A, TBC1D4, TBC1D5, TBKBP1, TBL2, TBX4, TBX6, TCAP, TCERG1, TCF19, TCF7L2, TCIRG1, TCOF1, TCP10L, TCP11, TDP1, TDRD1, TECPR2, TECTA, TEKT2, TENT4B, TERT, TF, TFB2M, TFCP2, TFIP11, TGFB1, TGIF1, TGM2, TGM4, TGM6, THAP7, THRA, THRB, THSD1, THSD4, THSD7B, TICAM1, TIMM44, TIPARP, TJP2, TKTL2, TLL2, TLN1, TLR10, TLR8, TLX2, TM2D2, TM4SF4, TMBIM6, TMC4, TMCC2, TMCO5A, TMEM101, TMEM125, TMEM131L, TMEM132A, TMEM132E, TMEM139, TMEM150A, TMEM175, TMEM177, TMEM26, TMEM59L, TMEM63C, TMPRSS12, TMPRSS3, TMPRSS9, TMTC1, TMTC4, TMX1, TMX4, TNFRSF13B, TNFRSF19, TNFRSF1B, TNFSF14, TNIK, TNK2, TNNI3K, TNRC6B, TNS1, TOGARAM2, TOM1, TOM1L2, TOP3A, TOR1AIP2, TOR3A, TOX2, TP53BP1, TPP2, TPST2, TRAK2, TRAPPC10, TRAPPC3, TRAPPC9, TRDMT1, TRERF1, TREX1, TRIB2, TRIM4, TRIM62, TRIM63, TRIM68, TRIM69, TRIM71, TRIM9, TRMT2B, TRMT6, TRMU, TRPM4, TRPM6, TRPV4, TRRAP, TSC1, TSEN34, TSHR, TSNARE1, TSPAN32, TSPYL2, TSPYL5, TTC16, TTC27, TTC3, TTC7B, TTLL2, TTYH1, TTYH2, TUB, TUT4, TXNDC2, TXNL1, TXNRD2, TYRO3, TYSND1, UBE2J2, UBE2L6, UBE2O, UBE2T, UBL7, UBN2, UBR5, UBXN10, UGT2B10, UGT3A1, UGT3A2, UHRF2, ULBP1, UNC13B, UNC13C, UNC45A, UNKL, UPF1, UROC1, USH1C, USP11, USP36, USP38, USP39, USP42, USP44, USP46, USP47, USP48, USP6, USP6NL, USP8, USP9X, VARS2, VEGFA, VEZF1, VGF, VPS13A, VPS13B, VPS13D, VPS16, VPS18, VPS26A, VRK3, VSX1, VWA1, VWCE, WBP4, WDFY3, WDHD1, WDR24, WDR25, WDR35, WDR37, WDR41, WDR43, WDR87, WDR89, WDR90, WDR91, WNK1, WNT9A, WNT9B, WRNIP1, WT1, WWP1, WWTR1, XCR1, XIRP1, XKR6, XKR7, XPO4, XPOT, XRCC5, YJU2, YRDC, ZBED5, ZBTB17, ZBTB25, ZBTB38, ZBTB39, ZBTB42, ZBTB45, ZBTB47, ZBTB5, ZC3H12A, ZC3H3, ZCCHC7, ZDHHC15, ZDHHC18, ZDHHC20, ZDHHC6, ZDHHC8, ZFP3, ZFP37, ZFP64, ZFP90, ZFR2, ZFYVE1, ZFYVE26, ZFYVE9, ZIC3, ZMYND15, ZNF114, ZNF14, ZNF142, ZNF157, ZNF189, ZNF212, ZNF215, ZNF267, ZNF275, ZNF280D, ZNF320, ZNF324, ZNF335, ZNF346, ZNF385C, ZNF407, ZNF418, ZNF43, ZNF430, ZNF431, ZNF451, ZNF471, ZNF490, ZNF517, ZNF521, ZNF526, ZNF527, ZNF529, ZNF536, ZNF568, ZNF572, ZNF586, ZNF599, ZNF609, ZNF616, ZNF652, ZNF667, ZNF669, ZNF670, ZNF684, ZNF688, ZNF703, ZNF707, ZNF708, ZNF711, ZNF76, ZNF765, ZNF768, ZNF776, ZNF786, ZNF793, ZNF800, ZNF81, ZNF843, ZNFX1, ZNRF3, ZNRF4, ZP3, ZPBP2, ZSWIM3, ZW10, ZWINT, ZXDA
Column: mmc6.xlsx-rare-ILMN_Gene
Caption: 3,879 genes (Table S3) identified with the extrinsic and intrinsic PEER factors (Figure 5A; **Table S6**)  Table S6. SNV Analysis of Cell Lines, Related to Figure 5

Paper: PMC6381787 (part 1 of 3)
